Paper: PMC9673319
Gene lists read by software from the paper's tables and supplementary files (Rummagene). Names were converted to human gene symbols, whatever the organism studied; row order is not kept.

Column: 13024_2022_Article_576.nxml--NEUROTROPHIN_SIGNALING
Caption: named “proneurotrophins” (proNTs) that undergo proteolytic cleavage of the prodomain during their maturation [50, 5**1**]  Reported changes in transcriptional and/or protein levels of neurotrophin signaling components exhibited by AD patientsUpregulationproNGFNGFproBDNFBDNFp75NTRTRKATRKBTRKC
Genes (6): NTRK2, NGF, NTRK1, NTRK3, NGFR, BDNF
